Paper: PMC7477427
Gene lists read by software from the paper's tables and supplementary files (Rummagene). Names were converted to human gene symbols, whatever the organism studied; row order is not kept.

Column: jcav11p6101.nxml--Gene_markers
Caption: Table **2**  Correlation analysis between CA4 and related genes and markers of immune cells in GEPIAPCD86CD115 (CSF1R)CCL2CD68IL10INOS (NOS2)IRF5COX2 (PTGS2)CD163VSIG4MS4A4AT-bet (TBX21)STAT4STAT1IFN-γ (IFNG)TNF-α (TNF)GATA3STAT6STAT5AIL13FOXP3CCR8STAT5BTGFβ (TGFB1)PD-1 (PDCD1)CTLA4LAG3TIM-3 (HAVCR2)GZMB
Genes (21): IL13, CD68, STAT5A, IL10, STAT1, MS4A4A, GATA3, STAT5B, GZMB, CTLA4, CCR8, FOXP3, STAT6, CD163, CCL2, IRF5, OCA2, VSIG4, LAG3, CD86, STAT4
